Paper: PMC9225990
Gene lists read by software from the paper's tables and supplementary files (Rummagene). Names were converted to human gene symbols, whatever the organism studied; row order is not kept.

Column: 41598_2022_12659_MOESM3_ESM.xlsx-Time_point_1-Table_S1B_Gene_ranking_generated_by_PinAPL-Py_αRRA_method_analysis_of_the_CRISPRa_screen_NGS_data_for_the_time_point_one; 41598_2022_12659_MOESM3_ESM.xlsx-Time_point_2-Table_S1C_Gene_ranking_generated_by_PinAPL-Py_αRRA_method_analysis_of_the_CRISPRa_screen_NGS_data_for_the_time_point_two; 41598_2022_12659_MOESM4_ESM.xlsx-gRNA_list-Unnamed_4
Caption: samples by Hancock et al.29. The resulting library consisted of 871 genes (Supplementary Table **S1**)  Supplementary Table S1
Genes (864): A2M, AADAT, ABCA1, ABCA8, ABCC3, ABI3BP, ABLIM1, ACSF2, ACSL1, ACSL5, ACTA2, ACTBL2, ADAM19, ADAM9, ADAMTS1, ADAMTS15, ADAMTS5, ADAMTSL1, ADAMTSL5, ADCY9, ADGRG1, ADGRG6, ADGRL2, ADM, ADORA1, ADSS1, AHDC1, AHNAK, AHNAK2, AIG1, AK1, AKAP12, AKAP6, AKT3, ALDH3B1, ALPK2, ANGPT1, ANGPTL2, ANKRD1, ANOS1, ANXA2, AOC3, AP3B2, APBB2, APC2, APLN, APOC3, APOL6, AQP1, ARFGAP3, ARHGAP27, ARHGAP29, ARHGAP42, ARID3C, ARID5B, ARL6IP5, ARNT2, ARRDC4, ARSB, ARSI, ARSJ, ASIC4, ASPH, ASPN, ASS1, ATOH8, ATOSA, ATP1B1, ATP2B2, ATXN1, AVIL, AWAT2, AXL, B3GALT2, BACE1, BAD, BAK1, BAX, BBC3, BCAR3, BCL2L11, BCL7B, BDKRB1, BID, BLVRA, BMP1, BMP5, BMP7, BOC, BOK, BTBD19, BTG1, C12orf75, C1QTNF1, C1S, C4A, C5AR1, CA12, CABLES1, CACNA2D4, CADPS, CALD1, CALU, CAMK1D, CAMK2D, CAMK2G, CAMTA1, CAPG, CAPN2, CARD10, CASK, CAST, CAV3, CAVIN1, CAVIN2, CCDC80, CCL2, CCN1, CCN2, CCPG1, CD24, CD274, CD44, CD59, CDC25B, CDC42EP2, CDC42EP3, CDH15, CDH3, CDH6, CDK2AP2, CDK6, CDKN1A, CDKN1C, CDKN2B, CEBPD, CELSR3, CFAP53, CFI, CGA, CHN1, CHRM4, CHRNA3, CHST11, CHST3, CIART, CILP2, CLDN19, CLIC3, CNKSR3, CNTN1, COL11A1, COL12A1, COL1A2, COL3A1, COL4A1, COL4A2, COL5A1, COL5A2, COL5A3, COL6A1, COL6A2, COL6A3, COL6A5, COL7A1, COL8A1, COL8A2, COLEC12, COPZ2, CORO1C, CPA2, CPA3, CPA4, CPA5, CPM, CRABP1, CRABP2, CREB3L1, CREB3L2, CRIM1, CRMP1, CRYAB, CSDC2, CSF1, CSPG4, CSRP2, CST3, CTSL, CXCL12, CXCL14, CYBRD1, CYLD, CYP4F11, CYS1, DACT1, DAG1, DCBLD1, DCLK2, DCN, DCTD, DDAH1, DDC, DDO, DDX60L, DENND2A, DES, DIO2, DIPK1A, DISP1, DKK1, DKK3, DLGAP4, DLK1, DNAAF9, DNAJB5, DNAJC15, DNAJC3, DOCK5, DOCK9, DRAP1, DRAXIN, DRC8, DSE, DSEL, DUSP10, DUSP5, ECM1, EDIL3, EDN1, EDN2, EDNRB, EFEMP1, EHD2, EHD3, EIF2AK3, ELAVL2, ELAVL4, ELL2, ELOVL1, ELSPBP1, EMCN, EMID1, EMP1, ENC1, ENTPD4, ENTPD7, EPAS1, EPHB2, EPSTI1, ERAP1, ERAP2, ERRFI1, EVA1A, EVI2A, EXTL1, EYA1, EYA4, F2R, F2RL1, FABP3, FABP4, FADS3, FAM20A, FAM3C, FAM47E-STBD1, FAP, FARP1, FBN1, FBN2, FERMT2, FGF5, FGF7, FGF9, FGFR2, FHL1, FILIP1L, FKBP9, FLNC, FLT1, FN1, FNDC3B, FOLR1, FOSL2, FOXC1, FOXD1, FOXM1, FOXS1, FRAS1, FREM1, FREM2, FRMD4B, FRMD6, FRMPD1, FST, FSTL1, FYN, GAB1, GAB2, GADD45B, GAGE10, GALNT1, GALNT10, GAP43, GARRE1, GAS7, GATA3, GATAD1, GBE1, GBF1, GBP2, GBP3, GFRA1, GHR, GINM1, GLIS1, GLRA3, GLS, GNAI1, GNG12, GOLT1B, GPC1, GPNMB, GPR132, GPR176, GPR183, GPR20, GPR37, GPR63, GPR68, GPRC5A, GPRC5C, GPRIN3, GPX3, GRID2, GRIN3A, GSN, GTF2IRD2, GULP1, HAGHL, HAPLN1, HBEGF, HEBP2, HEG1, HGF, HHIPL2, HIC1, HMOX1, HOOK3, HOXB2, HRK, HUWE1, ID1, IFI27, IGFBP3, IGFBP5, IGFBP6, IGFBP7, IGFN1, IL11, IL13RA1, IL13RA2, IL17RD, IL1B, IL1R1, IL32, IL4R, IL6R, IL6ST, IL7R, INA, INSYN1, IQCJ-SCHIP1, IRF2, ISL1, ISLR, ITGA1, ITGA11, ITGA3, ITGA5, ITGA7, ITGB3, ITGB5, ITGB6, ITGBL1, ITPRID2, ITPRIPL2, JAG1, JPH2, KCNE4, KCNN4, KIAA0408, KIF13B, KIF5C, KIRREL1, KISS1, KLF4, KLHL4, KRT14, KRT16, KRT80, KRT81, KRTAP2-3, L1CAM, LACTB, LAMA4, LAMA5, LAMB2, LAMC1, LAMP2, LDB3, LDLRAD4, LEFTY2, LGALS1, LGR4, LIF, LIMA1, LITAF, LMO1, LMO7, LMOD1, LOX, LOXL1, LOXL2, LOXL4, LPIN1, LPP, LRIG3, LRP10, LRRC15, LRRC17, LRRC32, LRRC66, LRRC8B, LRRN4CL, LTBP1, LTBP2, LUM, LURAP1L, LYN, LYPD6, LYPD6B, MAML2, MAMLD1, MAN1A1, MAN1C1, MANBA, MAP2, MAP3K7CL, MAP7, MAPK1, MAPK8IP1, MARCHF4, MARCKS, MAST2, MBNL2, MCC, MCOLN3, MCTP2, MDK, ME3, MEF2D, MEIS2, MEIS3, MELTF, MERTK, MEST, MGAT2, MGAT5B, MGLL, MGP, MICU3, MID1, MKX, MLPH, MMD, MME, MMP14, MMP16, MMP2, MMP7, MOB3C, MOXD1, MPP4, MR1, MRPS6, MSRB3, MTCL1, MTSS1, MUC13, MVP, MXD4, MXRA5, MXRA7, MXRA8, MYBL1, MYL1, MYLIP, MYO1E, MYO6, MYO7A, MYOF, MYOG, MYT1, NAP1L3, NAV3, NCALD, NCAM1, NCEH1, NCOA1, NDNF, NDRG4, NEDD4L, NEDD9, NEFL, NEFM, NEK7, NES, NEXN, NFASC, NFIL3, NFKB1, NFKBIZ, NGF, NID1, NID2, NIPAL4, NLRC5, NMNAT2, NMT2, NNMT, NOD1, NOL3, NPC2, NPNT, NR2F6, NR3C1, NRBP1, NRCAM, NRP1, NRP2, NT5E, NTN4, NUCB2, NUPR1, OAT, OGN, OLFML2B, OLR1, OMD, ORAI3, OSBPL10, P3H1, P3H2, P4HA2, P4HA3, PAG1, PALLD, PAPLN, PAPSS2, PAQR6, PARVG, PBXIP1, PCDH10, PCDH18, PCDH7, PCK1, PCNX2, PCOLCE, PCOLCE2, PDCD1LG2, PDE2A, PDE5A, PDE7B, PDGFA, PDGFRB, PDLIM1, PDLIM3, PDLIM4, PDZRN3, PEA15, PEG10, PGF, PHACTR2, PHLDA1, PHLDB2, PHYHIP, PI15, PIK3CG, PIM1, PIR, PKD2, PKP3, PLAAT4, PLAT, PLAU, PLAUR, PLCL1, PLD1, PLEKHA6, PLEKHF1, PLK2, PLS3, PLSCR4, PLXDC1, PLXNA2, PLXNC1, PLXND1, PMAIP1, PMP22, PODN, POPDC1, POPDC2, PPFIBP1, PPIB, PPIC, PPID, PPM1H, PPP1R12C, PPP1R3C, PRDM11, PROS1, PRR16, PRRX1, PRSS23, PTGER2, PTGES, PTGFR, PTGS1, PTGS2, PTP4A2, PTPN12, PTPN21, PTPRH, PTPRM, PTPRN, PTX3, PXDC1, PYGL, QSOX1, RAB3B, RAI14, RASGRP3, RBKS, RBMS1, RECK, REEP5, REV3L, RFTN1, RGCC, RGS20, RGS5, RHBDF1, RHOBTB1, RHOBTB3, RHOC, RIMS3, RIN2, RIN3, RIPOR2, RNASET2, RND3, RNF150, ROBO2, ROR2, ROS1, RRAS2, RSPO3, RTL3, RTL5, RTN1, RUNX1T1, RUNX2, RUSC2, S100A10, S100A13, S100A16, S100A2, S100A3, S100A4, S100A6, S1PR1, SAMD9L, SAMHD1, SAT1, SATB1, SCARA3, SCARA5, SCG2, SCHIP1, SCML1, SCPEP1, SCUBE1, SDC1, SDC2, SEC14L2, SEC23A, SEC24D, SEC61G, SELENBP1, SELENOM, SELPLG, SEMA3A, SEMA3B, SEMA4A, SEMA7A, SERINC3, SERPINB6, SERPINE1, SERPINE2, SESN3, SETBP1, SFRP1, SFXN3, SH2D3C, SH3GLB1, SHB, SHISA3, SIM1, SIPA1L2, SLC12A8, SLC1A7, SLC22A4, SLC2A12, SLC2A6, SLC30A1, SLC31A2, SLC41A2, SLC6A17, SLC9D1, SNAI2, SNX14, SNX4, SOAT1, SORBS1, SORCS1, SOSTDC1, SP100, SP140, SP140L, SPAG17, SPARC, SPARCL1, SPATA20, SPATS2L, SPHK1, SPOCD1, SPOCK1, SPOCK2, SPRY1, SPRY2, SPRYD7, SPSB4, SPX, SRL, SRPX, SRPX2, SSC5D, ST6GALNAC2, STAC, STBD1, STMN2, STOM, STON1, STON1-GTF2A1L, STON2, SULF1, SULF2, SUOX, SUSD5, SYDE2, SYNM, SYNPO, SYNPO2, SYT11, SYTL2, TAGLN, TAGLN3, TBC1D2, TDO2, TES, TFPI, TFPI2, TGFB2, TGFBI, TGFBR2, TGFBR3, TGM2, TH, THBS1, THBS2, THBS3, THNSL2, THSD4, TIE1, TINAGL1, TJP1, TLE1, TLE4, TLL1, TLN2, TMBIM1, TMEM154, TMEM184A, TMEM217, TMEM253, TMEM45A, TMEM52B, TMEM86A, TMEM87B, TMEM9B, TMSB4X, TMTC2, TNC, TNFRSF12A, TNFRSF19, TNFRSF1A, TNFSF15, TNMD, TNS3, TOX, TP53INP1, TPD52L1, TPM1, TRAF1, TRAF3IP2, TRAFD1, TRAK2, TRAM1, TRAM2, TRIM29, TRIO, TROAP, TSPAN12, TSPAN4, TSPAN7, TSPOAP1, TTC7A, TTLL7, TUFT1, TXNIP, UBA7, UCHL1, UCN2, UGCG, UPP1, UTRN, VASN, VCAN, VCL, VEGFC, VGLL3, VIT, VXN, WIPI1, WNT2, WNT5B, WTIP, XAF1, XBP1, YPEL1, ZCCHC24, ZFP36L2, ZNF423, ZNF804A

Column: 41598_2022_12659_MOESM4_ESM.xlsx-gRNA_list-Table_S2A_List_of_gRNAs_with_targets_sequences_and_identifiers_in_the_LIBerty_library; 41598_2022_12659_MOESM4_ESM.xlsx-Time_point_1-Table_S2B_gRNA_ranking_generated_by_PinAPL-Py_analysis_of_the_CRISPRa_screen_NGS_data_for_the_time_point_one; 41598_2022_12659_MOESM4_ESM.xlsx-Time_point_2-Table_S2C_gRNA_ranking_generated_by_PinAPL-Py_analysis_of_the_CRISPRa_screen_NGS_data_for_the_time_point_two
Caption: was named “LIBerty” for its purpose of overcoming the repression by EWS-FLI1 (Supplementary Table **S2**)  Supplementary Table S2
Genes (866): A2M, AADAT, ABCA1, ABCA8, ABCC3, ABI3BP, ABLIM1, ACSF2, ACSL1, ACSL5, ACTA2, ACTBL2, ADAM19, ADAM9, ADAMTS1, ADAMTS15, ADAMTS5, ADAMTSL1, ADAMTSL5, ADCY9, ADGRG1, ADGRG6, ADGRL2, ADM, ADORA1, ADSS1, AHDC1, AHNAK, AHNAK2, AIG1, AK1, AKAP12, AKAP6, AKT3, ALDH3B1, ALPK2, ANGPT1, ANGPTL2, ANKRD1, ANOS1, ANXA2, AOC3, AP3B2, APBB2, APC2, APLN, APOC3, APOL6, AQP1, ARFGAP3, ARHGAP27, ARHGAP29, ARHGAP42, ARID3C, ARID5B, ARL6IP5, ARNT2, ARRDC4, ARSB, ARSI, ARSJ, ASIC4, ASPH, ASPN, ASS1, ATOH8, ATOSA, ATP1B1, ATP2B2, ATXN1, AVIL, AWAT2, AXL, B3GALT2, BACE1, BAD, BAK1, BAX, BBC3, BCAR3, BCL2L11, BCL7B, BDKRB1, BID, BLVRA, BMP1, BMP5, BMP7, BOC, BOK, BTBD19, BTG1, C12orf75, C1QTNF1, C1S, C4A, C5AR1, CA12, CABLES1, CACNA2D4, CADPS, CALD1, CALU, CAMK1D, CAMK2D, CAMK2G, CAMTA1, CAPG, CAPN2, CARD10, CASK, CAST, CAV3, CAVIN1, CAVIN2, CCDC80, CCL2, CCN1, CCN2, CCPG1, CD24, CD274, CD44, CD59, CDC25B, CDC42EP2, CDC42EP3, CDH15, CDH3, CDH6, CDK2AP2, CDK6, CDKN1A, CDKN1C, CDKN2B, CEBPD, CELSR3, CFAP53, CFI, CGA, CHN1, CHRM4, CHRNA3, CHST11, CHST3, CIART, CILP2, CLDN19, CLIC3, CNKSR3, CNTN1, COL11A1, COL12A1, COL1A2, COL3A1, COL4A1, COL4A2, COL5A1, COL5A2, COL5A3, COL6A1, COL6A2, COL6A3, COL6A5, COL7A1, COL8A1, COL8A2, COLEC12, COPZ2, CORO1C, CPA2, CPA3, CPA4, CPA5, CPM, CRABP1, CRABP2, CREB3L1, CREB3L2, CRIM1, CRMP1, CRYAB, CSDC2, CSF1, CSPG4, CSRP2, CST3, CTSL, CXCL12, CXCL14, CYBRD1, CYLD, CYP4F11, CYS1, DACT1, DAG1, DCBLD1, DCLK2, DCN, DCTD, DDAH1, DDC, DDO, DDX60L, DENND2A, DES, DIO2, DIPK1A, DISP1, DKK1, DKK3, DLGAP4, DLK1, DNAAF9, DNAJB5, DNAJC15, DNAJC3, DOCK5, DOCK9, DRAP1, DRAXIN, DRC8, DSE, DSEL, DUSP10, DUSP5, ECM1, EDIL3, EDN1, EDN2, EDNRB, EFEMP1, EHD2, EHD3, EIF2AK3, ELAVL2, ELAVL4, ELL2, ELOVL1, ELSPBP1, EMCN, EMID1, EMP1, ENC1, ENTPD4, ENTPD7, EPAS1, EPHB2, EPSTI1, ERAP1, ERAP2, ERRFI1, EVA1A, EVI2A, EXTL1, EYA1, EYA4, F2R, F2RL1, FABP3, FABP4, FADS3, FAM20A, FAM3C, FAM47E-STBD1, FAP, FARP1, FBN1, FBN2, FERMT2, FGF5, FGF7, FGF9, FGFR2, FHL1, FILIP1L, FKBP9, FLNC, FLT1, FN1, FNDC3B, FOLR1, FOSL2, FOXC1, FOXD1, FOXM1, FOXS1, FRAS1, FREM1, FREM2, FRMD4B, FRMD6, FRMPD1, FST, FSTL1, FYN, GAB1, GAB2, GADD45B, GAGE10, GALNT1, GALNT10, GAP43, GARRE1, GAS7, GATA3, GATAD1, GBE1, GBF1, GBP2, GBP3, GFRA1, GHR, GINM1, GLIS1, GLRA3, GLS, GNAI1, GNG12, GOLT1B, GPC1, GPNMB, GPR132, GPR176, GPR183, GPR20, GPR37, GPR63, GPR68, GPRC5A, GPRC5C, GPRIN3, GPX3, GRID2, GRIN3A, GSN, GTF2IRD2, GULP1, HAGHL, HAPLN1, HBEGF, HEBP2, HEG1, HGF, HHIPL2, HIC1, HMOX1, HOOK3, HOXB2, HRK, HUWE1, ID1, IFI27, IGFBP3, IGFBP5, IGFBP6, IGFBP7, IGFN1, IL11, IL13RA1, IL13RA2, IL17RD, IL1B, IL1R1, IL32, IL4R, IL6R, IL6ST, IL7R, INA, INSYN1, IQCJ-SCHIP1, IRF2, ISL1, ISLR, ITGA1, ITGA11, ITGA3, ITGA5, ITGA7, ITGB3, ITGB5, ITGB6, ITGBL1, ITPRID2, ITPRIPL2, JAG1, JPH2, KCNE4, KCNN4, KIAA0408, KIF13B, KIF5C, KIRREL1, KISS1, KLF4, KLHL4, KRT14, KRT16, KRT80, KRT81, KRTAP2-3, L1CAM, LACTB, LAMA4, LAMA5, LAMB2, LAMC1, LAMP2, LDB3, LDLRAD4, LEFTY2, LGALS1, LGR4, LIF, LIMA1, LITAF, LMO1, LMO7, LMOD1, LOX, LOXL1, LOXL2, LOXL4, LPIN1, LPP, LRIG3, LRP10, LRRC15, LRRC17, LRRC32, LRRC66, LRRC8B, LRRN4CL, LTBP1, LTBP2, LUM, LURAP1L, LYN, LYPD6, LYPD6B, MAML2, MAMLD1, MAN1A1, MAN1C1, MANBA, MAP2, MAP3K7CL, MAP7, MAPK1, MAPK8IP1, MARCHF4, MARCKS, MAST2, MBNL2, MCC, MCOLN3, MCTP2, MDK, ME3, MEF2D, MEIS2, MEIS3, MELTF, MERTK, MEST, MGAT2, MGAT5B, MGLL, MGP, MICU3, MID1, MKX, MLPH, MMD, MME, MMP14, MMP16, MMP2, MMP7, MOB3C, MOXD1, MPP4, MR1, MRPS6, MSRB3, MTCL1, MTSS1, MUC13, MVP, MXD4, MXRA5, MXRA7, MXRA8, MYBL1, MYL1, MYLIP, MYO1E, MYO6, MYO7A, MYOF, MYOG, MYT1, NAP1L3, NAV3, NCALD, NCAM1, NCEH1, NCOA1, NDNF, NDRG4, NEDD4L, NEDD9, NEFL, NEFM, NEK7, NES, NEXN, NFASC, NFIL3, NFKB1, NFKBIZ, NGF, NID1, NID2, NIPAL4, NLRC5, NMNAT2, NMT2, NNMT, NOD1, NOL3, NPC2, NPNT, NR2F6, NR3C1, NRBP1, NRCAM, NRP1, NRP2, NT5E, NTN4, NUCB2, NUPR1, OAT, OGN, OLFML2B, OLR1, OMD, ORAI3, OSBPL10, P3H1, P3H2, P4HA2, P4HA3, PAG1, PALLD, PAPLN, PAPSS2, PAQR6, PARVG, PBXIP1, PCDH10, PCDH18, PCDH7, PCK1, PCNX2, PCOLCE, PCOLCE2, PDCD1LG2, PDE2A, PDE5A, PDE7B, PDGFA, PDGFRB, PDLIM1, PDLIM3, PDLIM4, PDZRN3, PEA15, PEG10, PGF, PHACTR2, PHLDA1, PHLDB2, PHYHIP, PI15, PIK3CG, PIM1, PIR, PKD2, PKP3, PLAAT4, PLAT, PLAU, PLAUR, PLCL1, PLD1, PLEKHA6, PLEKHF1, PLK2, PLS3, PLSCR4, PLXDC1, PLXNA2, PLXNC1, PLXND1, PMAIP1, PMP22, PODN, POPDC1, POPDC2, PPFIBP1, PPIB, PPIC, PPID, PPM1H, PPP1R12C, PPP1R3C, PRDM11, PROS1, PRR16, PRRX1, PRSS23, PTGER2, PTGES, PTGFR, PTGS1, PTGS2, PTP4A2, PTPN12, PTPN21, PTPRH, PTPRM, PTPRN, PTX3, PXDC1, PYGL, QSOX1, RAB3B, RAI14, RASGRP3, RBKS, RBMS1, RECK, REEP5, REV3L, RFTN1, RGCC, RGS20, RGS5, RHBDF1, RHOBTB1, RHOBTB3, RHOC, RIMS3, RIN2, RIN3, RIPOR2, RNASET2, RND3, RNF150, ROBO2, ROR2, ROS1, RRAS2, RSPO3, RTL3, RTL5, RTN1, RUNX1T1, RUNX2, RUSC2, S100A10, S100A13, S100A16, S100A2, S100A3, S100A4, S100A6, S1PR1, SAMD9L, SAMHD1, SAT1, SATB1, SCARA3, SCARA5, SCG2, SCHIP1, SCML1, SCPEP1, SCUBE1, SDC1, SDC2, SEC14L2, SEC23A, SEC24D, SEC61G, SELENBP1, SELENOM, SELPLG, SEMA3A, SEMA3B, SEMA4A, SEMA7A, SEPTIN11, SEPTIN4, SERINC3, SERPINB6, SERPINE1, SERPINE2, SESN3, SETBP1, SFRP1, SFXN3, SH2D3C, SH3GLB1, SHB, SHISA3, SIM1, SIPA1L2, SLC12A8, SLC1A7, SLC22A4, SLC2A12, SLC2A6, SLC30A1, SLC31A2, SLC41A2, SLC6A17, SLC9D1, SNAI2, SNX14, SNX4, SOAT1, SORBS1, SORCS1, SOSTDC1, SP100, SP140, SP140L, SPAG17, SPARC, SPARCL1, SPATA20, SPATS2L, SPHK1, SPOCD1, SPOCK1, SPOCK2, SPRY1, SPRY2, SPRYD7, SPSB4, SPX, SRL, SRPX, SRPX2, SSC5D, ST6GALNAC2, STAC, STBD1, STMN2, STOM, STON1, STON1-GTF2A1L, STON2, SULF1, SULF2, SUOX, SUSD5, SYDE2, SYNM, SYNPO, SYNPO2, SYT11, SYTL2, TAGLN, TAGLN3, TBC1D2, TDO2, TES, TFPI, TFPI2, TGFB2, TGFBI, TGFBR2, TGFBR3, TGM2, TH, THBS1, THBS2, THBS3, THNSL2, THSD4, TIE1, TINAGL1, TJP1, TLE1, TLE4, TLL1, TLN2, TMBIM1, TMEM154, TMEM184A, TMEM217, TMEM253, TMEM45A, TMEM52B, TMEM86A, TMEM87B, TMEM9B, TMSB4X, TMTC2, TNC, TNFRSF12A, TNFRSF19, TNFRSF1A, TNFSF15, TNMD, TNS3, TOX, TP53INP1, TPD52L1, TPM1, TRAF1, TRAF3IP2, TRAFD1, TRAK2, TRAM1, TRAM2, TRIM29, TRIO, TROAP, TSPAN12, TSPAN4, TSPAN7, TSPOAP1, TTC7A, TTLL7, TUFT1, TXNIP, UBA7, UCHL1, UCN2, UGCG, UPP1, UTRN, VASN, VCAN, VCL, VEGFC, VGLL3, VIT, VXN, WIPI1, WNT2, WNT5B, WTIP, XAF1, XBP1, YPEL1, ZCCHC24, ZFP36L2, ZNF423, ZNF804A

Column: 41598_2022_12659_MOESM1_ESM.xlsx-Control_1_GuideCounts-A2M; 41598_2022_12659_MOESM1_ESM.xlsx-Control_2_GuideCounts-A2M; 41598_2022_12659_MOESM1_ESM.xlsx-Control_3_GuideCounts-A2M; 41598_2022_12659_MOESM1_ESM.xlsx-Control_4_GuideCounts-A2M; 41598_2022_12659_MOESM1_ESM.xlsx-Control_avg_GuideCounts-A2M; and 10 more
Caption: part of the analysis of the NGS data can be found in Supplementary Data **S2**  Supplementary Information 1
Genes (863): A2M, AADAT, ABCA1, ABCA8, ABCC3, ABI3BP, ABLIM1, ACSF2, ACSL1, ACSL5, ACTA2, ACTBL2, ADAM19, ADAM9, ADAMTS1, ADAMTS15, ADAMTS5, ADAMTSL1, ADAMTSL5, ADCY9, ADGRG1, ADGRG6, ADGRL2, ADM, ADORA1, ADSS1, AHDC1, AHNAK, AHNAK2, AIG1, AK1, AKAP12, AKAP6, AKT3, ALDH3B1, ALPK2, ANGPT1, ANGPTL2, ANKRD1, ANOS1, ANXA2, AOC3, AP3B2, APBB2, APC2, APLN, APOC3, APOL6, AQP1, ARFGAP3, ARHGAP27, ARHGAP29, ARHGAP42, ARID3C, ARID5B, ARL6IP5, ARNT2, ARRDC4, ARSB, ARSI, ARSJ, ASIC4, ASPH, ASPN, ASS1, ATOH8, ATOSA, ATP1B1, ATP2B2, ATXN1, AVIL, AWAT2, AXL, B3GALT2, BACE1, BAD, BAK1, BAX, BBC3, BCAR3, BCL2L11, BCL7B, BDKRB1, BID, BLVRA, BMP1, BMP5, BMP7, BOC, BOK, BTBD19, BTG1, C12orf75, C1QTNF1, C1S, C4A, C5AR1, CA12, CABLES1, CACNA2D4, CADPS, CALD1, CALU, CAMK1D, CAMK2D, CAMK2G, CAMTA1, CAPG, CAPN2, CARD10, CASK, CAST, CAV3, CAVIN1, CAVIN2, CCDC80, CCL2, CCN1, CCN2, CCPG1, CD24, CD274, CD44, CD59, CDC25B, CDC42EP2, CDC42EP3, CDH15, CDH3, CDH6, CDK2AP2, CDK6, CDKN1A, CDKN1C, CDKN2B, CEBPD, CELSR3, CFAP53, CFI, CGA, CHN1, CHRM4, CHRNA3, CHST11, CHST3, CIART, CILP2, CLDN19, CLIC3, CNKSR3, CNTN1, COL11A1, COL12A1, COL1A2, COL3A1, COL4A1, COL4A2, COL5A1, COL5A2, COL5A3, COL6A1, COL6A2, COL6A3, COL6A5, COL7A1, COL8A1, COL8A2, COLEC12, COPZ2, CORO1C, CPA2, CPA3, CPA4, CPA5, CPM, CRABP1, CRABP2, CREB3L1, CREB3L2, CRIM1, CRMP1, CRYAB, CSDC2, CSF1, CSPG4, CSRP2, CST3, CTSL, CXCL12, CXCL14, CYBRD1, CYLD, CYP4F11, CYS1, DACT1, DAG1, DCBLD1, DCLK2, DCN, DCTD, DDAH1, DDC, DDO, DDX60L, DENND2A, DES, DIO2, DIPK1A, DISP1, DKK1, DKK3, DLGAP4, DLK1, DNAAF9, DNAJB5, DNAJC15, DNAJC3, DOCK5, DOCK9, DRAP1, DRAXIN, DRC8, DSE, DSEL, DUSP10, DUSP5, ECM1, EDIL3, EDN1, EDN2, EDNRB, EFEMP1, EHD2, EHD3, EIF2AK3, ELAVL2, ELAVL4, ELL2, ELOVL1, ELSPBP1, EMCN, EMID1, EMP1, ENC1, ENTPD4, ENTPD7, EPAS1, EPHB2, EPSTI1, ERAP1, ERAP2, ERRFI1, EVA1A, EVI2A, EXTL1, EYA1, EYA4, F2R, F2RL1, FABP3, FABP4, FADS3, FAM20A, FAM3C, FAM47E-STBD1, FAP, FARP1, FBN1, FBN2, FERMT2, FGF5, FGF7, FGF9, FGFR2, FHL1, FILIP1L, FKBP9, FLNC, FLT1, FN1, FNDC3B, FOLR1, FOSL2, FOXC1, FOXD1, FOXM1, FOXS1, FRAS1, FREM1, FREM2, FRMD4B, FRMD6, FRMPD1, FST, FSTL1, FYN, GAB1, GAB2, GADD45B, GAGE10, GALNT1, GALNT10, GAP43, GARRE1, GAS7, GATA3, GATAD1, GBE1, GBF1, GBP2, GBP3, GFRA1, GHR, GINM1, GLIS1, GLRA3, GLS, GNAI1, GNG12, GOLT1B, GPC1, GPNMB, GPR132, GPR176, GPR183, GPR20, GPR37, GPR63, GPR68, GPRC5A, GPRC5C, GPRIN3, GPX3, GRID2, GRIN3A, GSN, GTF2IRD2, GULP1, HAGHL, HAPLN1, HBEGF, HEBP2, HEG1, HGF, HHIPL2, HIC1, HMOX1, HOOK3, HOXB2, HRK, HUWE1, ID1, IFI27, IGFBP3, IGFBP5, IGFBP6, IGFBP7, IGFN1, IL11, IL13RA1, IL13RA2, IL17RD, IL1B, IL1R1, IL32, IL4R, IL6R, IL6ST, IL7R, INA, INSYN1, IQCJ-SCHIP1, IRF2, ISL1, ISLR, ITGA1, ITGA11, ITGA3, ITGA5, ITGA7, ITGB3, ITGB5, ITGB6, ITGBL1, ITPRID2, ITPRIPL2, JAG1, JPH2, KCNE4, KCNN4, KIAA0408, KIF13B, KIF5C, KIRREL1, KISS1, KLF4, KLHL4, KRT14, KRT16, KRT80, KRT81, KRTAP2-3, L1CAM, LACTB, LAMA4, LAMA5, LAMB2, LAMC1, LAMP2, LDB3, LDLRAD4, LEFTY2, LGALS1, LGR4, LIF, LIMA1, LITAF, LMO1, LMO7, LMOD1, LOX, LOXL1, LOXL2, LOXL4, LPIN1, LPP, LRIG3, LRP10, LRRC15, LRRC17, LRRC32, LRRC66, LRRC8B, LRRN4CL, LTBP1, LTBP2, LUM, LURAP1L, LYN, LYPD6, LYPD6B, MAML2, MAMLD1, MAN1A1, MAN1C1, MANBA, MAP2, MAP3K7CL, MAP7, MAPK1, MAPK8IP1, MARCKS, MAST2, MBNL2, MCC, MCOLN3, MCTP2, MDK, ME3, MEF2D, MEIS2, MEIS3, MELTF, MERTK, MEST, MGAT2, MGAT5B, MGLL, MGP, MICU3, MID1, MKX, MLPH, MMD, MME, MMP14, MMP16, MMP2, MMP7, MOB3C, MOXD1, MPP4, MR1, MRPS6, MSRB3, MTCL1, MTSS1, MUC13, MVP, MXD4, MXRA5, MXRA7, MXRA8, MYBL1, MYL1, MYLIP, MYO1E, MYO6, MYO7A, MYOF, MYOG, MYT1, NAP1L3, NAV3, NCALD, NCAM1, NCEH1, NCOA1, NDNF, NDRG4, NEDD4L, NEDD9, NEFL, NEFM, NEK7, NES, NEXN, NFASC, NFIL3, NFKB1, NFKBIZ, NGF, NID1, NID2, NIPAL4, NLRC5, NMNAT2, NMT2, NNMT, NOD1, NOL3, NPC2, NPNT, NR2F6, NR3C1, NRBP1, NRCAM, NRP1, NRP2, NT5E, NTN4, NUCB2, NUPR1, OAT, OGN, OLFML2B, OLR1, OMD, ORAI3, OSBPL10, P3H1, P3H2, P4HA2, P4HA3, PAG1, PALLD, PAPLN, PAPSS2, PAQR6, PARVG, PBXIP1, PCDH10, PCDH18, PCDH7, PCK1, PCNX2, PCOLCE, PCOLCE2, PDCD1LG2, PDE2A, PDE5A, PDE7B, PDGFA, PDGFRB, PDLIM1, PDLIM3, PDLIM4, PDZRN3, PEA15, PEG10, PGF, PHACTR2, PHLDA1, PHLDB2, PHYHIP, PI15, PIK3CG, PIM1, PIR, PKD2, PKP3, PLAAT4, PLAT, PLAU, PLAUR, PLCL1, PLD1, PLEKHA6, PLEKHF1, PLK2, PLS3, PLSCR4, PLXDC1, PLXNA2, PLXNC1, PLXND1, PMAIP1, PMP22, PODN, POPDC1, POPDC2, PPFIBP1, PPIB, PPIC, PPID, PPM1H, PPP1R12C, PPP1R3C, PRDM11, PROS1, PRR16, PRRX1, PRSS23, PTGER2, PTGES, PTGFR, PTGS1, PTGS2, PTP4A2, PTPN12, PTPN21, PTPRH, PTPRM, PTPRN, PTX3, PXDC1, PYGL, QSOX1, RAB3B, RAI14, RASGRP3, RBKS, RBMS1, RECK, REEP5, REV3L, RFTN1, RGCC, RGS20, RGS5, RHBDF1, RHOBTB1, RHOBTB3, RHOC, RIMS3, RIN2, RIN3, RIPOR2, RNASET2, RND3, RNF150, ROBO2, ROR2, ROS1, RRAS2, RSPO3, RTL3, RTL5, RTN1, RUNX1T1, RUNX2, RUSC2, S100A10, S100A13, S100A16, S100A2, S100A3, S100A4, S100A6, S1PR1, SAMD9L, SAMHD1, SAT1, SATB1, SCARA3, SCARA5, SCG2, SCHIP1, SCML1, SCPEP1, SCUBE1, SDC1, SDC2, SEC14L2, SEC23A, SEC24D, SEC61G, SELENBP1, SELENOM, SELPLG, SEMA3A, SEMA3B, SEMA4A, SEMA7A, SERINC3, SERPINB6, SERPINE1, SERPINE2, SESN3, SETBP1, SFRP1, SFXN3, SH2D3C, SH3GLB1, SHB, SHISA3, SIM1, SIPA1L2, SLC12A8, SLC1A7, SLC22A4, SLC2A12, SLC2A6, SLC30A1, SLC31A2, SLC41A2, SLC6A17, SLC9D1, SNAI2, SNX14, SNX4, SOAT1, SORBS1, SORCS1, SOSTDC1, SP100, SP140, SP140L, SPAG17, SPARC, SPARCL1, SPATA20, SPATS2L, SPHK1, SPOCD1, SPOCK1, SPOCK2, SPRY1, SPRY2, SPRYD7, SPSB4, SPX, SRL, SRPX, SRPX2, SSC5D, ST6GALNAC2, STAC, STBD1, STMN2, STOM, STON1, STON1-GTF2A1L, STON2, SULF1, SULF2, SUOX, SUSD5, SYDE2, SYNM, SYNPO, SYNPO2, SYT11, SYTL2, TAGLN, TAGLN3, TBC1D2, TDO2, TES, TFPI, TFPI2, TGFB2, TGFBI, TGFBR2, TGFBR3, TGM2, TH, THBS1, THBS2, THBS3, THNSL2, THSD4, TIE1, TINAGL1, TJP1, TLE1, TLE4, TLL1, TLN2, TMBIM1, TMEM154, TMEM184A, TMEM217, TMEM253, TMEM45A, TMEM52B, TMEM86A, TMEM87B, TMEM9B, TMSB4X, TMTC2, TNC, TNFRSF12A, TNFRSF19, TNFRSF1A, TNFSF15, TNMD, TNS3, TOX, TP53INP1, TPD52L1, TPM1, TRAF1, TRAF3IP2, TRAFD1, TRAK2, TRAM1, TRAM2, TRIM29, TRIO, TROAP, TSPAN12, TSPAN4, TSPAN7, TSPOAP1, TTC7A, TTLL7, TUFT1, TXNIP, UBA7, UCHL1, UCN2, UGCG, UPP1, UTRN, VASN, VCAN, VCL, VEGFC, VGLL3, VIT, VXN, WIPI1, WNT2, WNT5B, WTIP, XAF1, XBP1, YPEL1, ZCCHC24, ZFP36L2, ZNF423, ZNF804A

Column: 41598_2022_12659_MOESM5_ESM.xlsx-Sheet1-Table_S3_Sequences_and_identifiers_of_gRNA_1_from_LIBerty_library
Caption: non-targeting gRNAs showed, as expected, no or only a slight gRNA depletion (Supplementary Fig. **S3**)  Supplementary Table S3
Genes (7): BAD, DKK3, LDLRAD4, LRRC32, LTBP1, PEG10, TGFBR2
